Gene lists read by software from the paper's tables and supplementary files (Rummagene). Names were converted to human gene symbols, whatever the organism studied; row order is not kept.

Genes (6): HRAS, KRAS, NF1, NRAS, RIT1, RRAS
Column: ol-22-01-12825.nxml--Substrate_name
Caption: substrates (38,39,55–58,116). Currently, the known substrates of LZTR1 are restricted to the RAS superfamily (**Table II**)  Leucine zipper-like transcription regulator 1 substratesKRASNRASHRASRRASRIT1RAF1/PPP1CB/SHOC2NF1

Paper: PMC8185703
